Source: Rummagene, which extracts columns of genes from supplementary tables. Genes are given as human symbols even where the study used another organism, and not in the table's order.

Genes (169): SCARA3, LRRC1, MMADHC, PRMT2, TROAP, DNAJC21, DCTN3, PRRG1, TPD52L1, LEFTY1, ARPC4, GPHN, STOX1, TRMT2A, BAGE5, DHX40, SPAST, ZMYND8, MOCOS, FBXO25, COMMD8, LOC441239, MET, SORBS1, EDIL3, METTL5, ZDHHC13, TERF1, HYCC2, IFT54, ENG, PDZK1, GPD1L, HOOK1, BEX3, NTF3, DPM1, PCGF6, XPR1, STX19, NCOA6, PDZD9, HOGA1, CALHM2, NDUFAF6, AAK1, TTC28, PPHLN1, CCNC, TSC22D1, LRRC61, ACADVL, LSM3, BRAF, ABCB1, ABL1, SFT2D2, WASHC2A, GMCL1, ZNF654, LRRC59, C4orf36, ACTR3B, SYPL1, DSTN, MATR3, TAS2R14, PDK4, BMP1, AJUBA, SEC24B, C9orf152, ARL5A, MYNN, DMAC2L, GPR17, FBXO30, NEK11, NCAPG, KLC2, BCO1, ZDHHC9, GPER1, NOMO1, FCN3, CTNND1, GAB1, LARP1B, NSUN4, PLCH2, PLCB4, NAPG, FBXO17, RASEF, CRLS1, ADAM18, LMBR1, ID1, CFAP44, SYNCRIP, MLF1, SLC34A2, PLEKHA1, PSEN1, ARMH4, VPS41, BLZF1, MRPL30, PANK1, ING2, ARHGAP24, MERTK, PALM2AKAP2, USP53, GAREM1, UBXN7, VANGL1, SOX4, MRPL39, RABL3, RAD23B, BCAP29, CTNNAL1, KYAT3, CRY1, PPCS, MARVELD2, NTRK2, ENSA, USP22, SRP19, KRT86, DCUN1D5, FUT8, ZBTB10, DUSP14, HPN, IL6ST, TMC5, C4BPA, SKIL, MAGED2, EIF3J, ASPH, BBS7, LSM12, ZNF226, GCSH, PSPC1, ZNF567, TFAP2B, MROH8, LMAN1, ADGRF1, MANEA, EXTL2, STYK1, ZNF608, PEDS1-UBE2V1, SGMS2, ADNP, CEP152, RBBP8, ARHGAP28, IL20RA, ZNF3, TMEM125, PAWR, CRB3
Column: pone.0128230.s004.xlsx-Increased_p_0_05_cutoff-List_of_differentially_expressed_genes
Caption: list of genes with concordant differential expression between the two datasets is available in **S4 Table**  Complete list of differentially expressed genes.(XLSX)  Click here for additional data file

Genes (185): SUN2, GOSR1, ITGAL, ATF5, ACAP2, BCL11A, XPO5, INSM1, SH3KBP1, TNFAIP2, DBP, RAB20, TYSND1, TNFSF13B, IL4I1, NOP14, TRPV2, CD14, LY86, CD1D, KIAA0930, BCL11B, GOLGA7, ALG13, RIPOR1, ADIPOR2, CD300LF, CCR6, SCD, LILRB3, RUNX1, GIGYF1, HCK, INPP4A, CRYBA2, SLC25A42, NPBWR1, RASA3, JAML, GAS2L3, ROCK2, C9orf72, LAD1, BATF, PCDHGC4, IFI30, INSL3, NDST2, SPP1, SLC2A11, NUP42, CCR7, HMCES, TRAF1, ORC6, DCLRE1A, HVCN1, PER3, ANPEP, LEMD2, COQ10A, TPI1, BTN2A2, STMN2, MVP, SBK1, ALDOA, ZSCAN26, CIB1, NINJ1, IL10RA, GNPDA1, DEF8, STK38, SPINK9, HGS, FKBP15, MAPKAPK3, TRMT1, IFIT2, MIA3, RUFY4, ITIH5, RPA1, NPRL2, IRAG1, SST, SLC2A6, CD52, DPP7, TPP1, PLAUR, WDR5B, ZNF671, PARP9, GPS1, ANKFY1, PPM1M, AP3M2, GZMM, GRAP, CX3CR1, KIRREL3, DUSP22, NELL2, ICAM2, PPM1F, CCR3, MAJIN, LY9, APBB3, CD4, TYK2, RENBP, OAS2, RCBTB2, OR7E24, FCN1, CD19, ZNF587, ITGAX, FARSB, CYP2A7, ATG7, ZNF266, FCGR1A, SGK2, CYTH4, TNFRSF14, OR5M11, ARL6IP4, CXCL5, SHFL, CA12, SLC46A3, TGFBI, SLC15A3, ARHGEF19, PDXP, AQR, GEMIN4, CCDC122, BMF, IGFLR1, ANO9, CHRAC1, BTK, APRT, CDK5RAP3, SMIM29, WDR37, RHBDF2, CXCR5, CYGB, VMO1, ZNF385A, PGK1, SCIMP, ADGRG5, LHFPL7, CLEC4A, TRAF3IP3, CD3G, DDX18, PIH1D1, SIRPA, LTB, ABTB3, LILRB1, TMEM156, ACP5, HS3ST2, TEF, TNFRSF10B, SCO2, LST1, RUNX3, GPI, ASB11, CYP27A1, ANKRD33, P2RY11, HSPA6, CD72, PI3
Column: pone.0128230.s004.xlsx-Decreased_p_0_05_cutoff-List_of_differentially_expressed_genes

Paper: PMC4444079
